Paper: PMC11091331
Source: Rummagene, which extracts columns of genes from supplementary tables. Genes are given as human symbols even where the study used another organism, and not in the table's order.

Column: fcvm-11-1384294.nxml-Table_1-TFs
Genes (6): STAT3 KLF15 ZEB2 STAT1 VDR TFEB
